Source: Rummagene, which extracts columns of genes from supplementary tables. Genes are given as human symbols even where the study used another organism, and not in the table's order.

Genes (19): IL13, MUC5AC, IL2RB, HLA-DQB1, PHF11, TSLP, HLA-B, EMSY, ANTXR2, GSDMB, ORMDL3, HLA-DQA1, SMAD3, IL33R, IGFBP3, STAT6, SLC22A5, LPP, ZBTB10
Column: 12890_2026_4274_MOESM3_ESM.docx-2-Gene

Paper: PMC13617804
